Paper: PMC10776601 (part 12 of 47)
Source: Rummagene, which extracts columns of genes from supplementary tables. Genes are given as human symbols even where the study used another organism, and not in the table's order.

Column: 41598_2024_51427_MOESM2_ESM.xlsx-4_shScrDMSO_Jensen_Enrichr-Unnamed_517
Caption: DMSO and shMfn1 TMZ cells, respectively, detected in three replicates per condition (Supplementary Dataset **S1**)  Supplementary Dataset S1
Genes (9): CAND1, FBLN1, KRT78, LGALS3BP, LOXL3, NDRG1, PDXK, PSMD13, QPCT

Column: 41598_2024_51427_MOESM2_ESM.xlsx-4_shScrDMSO_Jensen_Enrichr-Unnamed_518
Caption: DMSO and shMfn1 TMZ cells, respectively, detected in three replicates per condition (Supplementary Dataset **S1**)  Supplementary Dataset S1
Genes (9): B4GALT3, DCTN2, EPDR1, FBLN1, HNRNPA2B1, MAT2A, NDRG1, PEBP1, PLD3

Column: 41598_2024_51427_MOESM2_ESM.xlsx-4_shScrDMSO_Jensen_Enrichr-Unnamed_519
Caption: DMSO and shMfn1 TMZ cells, respectively, detected in three replicates per condition (Supplementary Dataset **S1**)  Supplementary Dataset S1
Genes (9): CAPZA2, FBLN5, LAMA4, NDRG1, OXCT1, PCOLCE, PLD3, PRKCSH, PVR

Column: 41598_2024_51427_MOESM2_ESM.xlsx-4_shScrDMSO_Jensen_Enrichr-Unnamed_520
Caption: DMSO and shMfn1 TMZ cells, respectively, detected in three replicates per condition (Supplementary Dataset **S1**)  Supplementary Dataset S1
Genes (9): ACTG2, ATP1B3, CRMP1, DPP3, FBLN5, HDGF, NCAM1, PLD3, YWHAB

Column: 41598_2024_51427_MOESM2_ESM.xlsx-4_shScrDMSO_Jensen_Enrichr-Unnamed_521
Caption: DMSO and shMfn1 TMZ cells, respectively, detected in three replicates per condition (Supplementary Dataset **S1**)  Supplementary Dataset S1
Genes (9): ACTG1, BPNT1, DPP3, FBLN5, KRT77, LAMC1, SCARB1, SDCBP, SLC3A2

Column: 41598_2024_51427_MOESM2_ESM.xlsx-4_shScrDMSO_Jensen_Enrichr-Unnamed_522
Caption: DMSO and shMfn1 TMZ cells, respectively, detected in three replicates per condition (Supplementary Dataset **S1**)  Supplementary Dataset S1
Genes (9): BUB3, CD81, DPP3, DPP7, HSPD1, KRT76, NARS1, SDCBP, YBX1

Column: 41598_2024_51427_MOESM2_ESM.xlsx-4_shScrDMSO_Jensen_Enrichr-Unnamed_523
Caption: DMSO and shMfn1 TMZ cells, respectively, detected in three replicates per condition (Supplementary Dataset **S1**)  Supplementary Dataset S1
Genes (9): CAND1, DPP7, EFTUD2, ELAVL1, LOXL3, MAN2A1, PDIA6, RRM2, SDCBP

Column: 41598_2024_51427_MOESM2_ESM.xlsx-4_shScrDMSO_Jensen_Enrichr-Unnamed_524
Caption: DMSO and shMfn1 TMZ cells, respectively, detected in three replicates per condition (Supplementary Dataset **S1**)  Supplementary Dataset S1
Genes (9): BASP1, DPP7, LAMB2, LMNB1, MAN2A1, MAT2A, PACSIN2, PDIA4, PEBP1

Column: 41598_2024_51427_MOESM2_ESM.xlsx-4_shScrDMSO_Jensen_Enrichr-Unnamed_525
Caption: DMSO and shMfn1 TMZ cells, respectively, detected in three replicates per condition (Supplementary Dataset **S1**)  Supplementary Dataset S1
Genes (9): ARHGDIA, ATP6V1H, EEF1A1, LAMB1, MAN2A1, OXCT1, PACSIN2, PVR, RBM3

Column: 41598_2024_51427_MOESM2_ESM.xlsx-4_shScrDMSO_Jensen_Enrichr-Unnamed_526
Caption: DMSO and shMfn1 TMZ cells, respectively, detected in three replicates per condition (Supplementary Dataset **S1**)  Supplementary Dataset S1
Genes (9): ACTG2, ARHGDIB, ATP6V1H, HSPA9, LASP1, NAP1L1, NCAM1, PACSIN2, PROCR

Column: 41598_2024_51427_MOESM2_ESM.xlsx-4_shScrDMSO_Jensen_Enrichr-Unnamed_527
Caption: DMSO and shMfn1 TMZ cells, respectively, detected in three replicates per condition (Supplementary Dataset **S1**)  Supplementary Dataset S1
Genes (9): ACTG1, ATP6V1H, BPNT1, CA6, ENPP2, HSPA8, HSPA9, MYADM, SOD1

Column: 41598_2024_51427_MOESM2_ESM.xlsx-4_shScrDMSO_Jensen_Enrichr-Unnamed_528
Caption: DMSO and shMfn1 TMZ cells, respectively, detected in three replicates per condition (Supplementary Dataset **S1**)  Supplementary Dataset S1
Genes (9): BUB3, CMPK1, COTL1, GALNS, GUSB, HSPA4, HSPA8, HSPA9, NARS1

Column: 41598_2024_51427_MOESM2_ESM.xlsx-4_shScrDMSO_Jensen_Enrichr-Unnamed_529
Caption: DMSO and shMfn1 TMZ cells, respectively, detected in three replicates per condition (Supplementary Dataset **S1**)  Supplementary Dataset S1
Genes (9): CHMP4B, EFTUD2, HSPA4, HSPA8, IDH1, RRM2, SIRPA, XPNPEP1, YWHAG

Column: 41598_2024_51427_MOESM2_ESM.xlsx-4_shScrDMSO_Jensen_Enrichr-Unnamed_530
Caption: DMSO and shMfn1 TMZ cells, respectively, detected in three replicates per condition (Supplementary Dataset **S1**)  Supplementary Dataset S1
Genes (9): BASP1, FAM3C, GLB1, HSPA4, IDH1, IDH2, LAMB2, PPIB, YWHAH

Column: 41598_2024_51427_MOESM2_ESM.xlsx-4_shScrDMSO_Jensen_Enrichr-Unnamed_531
Caption: DMSO and shMfn1 TMZ cells, respectively, detected in three replicates per condition (Supplementary Dataset **S1**)  Supplementary Dataset S1
Genes (9): ARHGDIA, ATP6AP1, GALM, IDH1, IDH2, LAMB1, MSN, PDIA3, PPIA

Column: 41598_2024_51427_MOESM2_ESM.xlsx-4_shScrDMSO_Jensen_Enrichr-Unnamed_532
Caption: DMSO and shMfn1 TMZ cells, respectively, detected in three replicates per condition (Supplementary Dataset **S1**)  Supplementary Dataset S1
Genes (9): ARHGDIB, DSTN, GLRX3, IDH2, MSN, NAP1L1, POSTN, VCL, VIM

Column: 41598_2024_51427_MOESM2_ESM.xlsx-4_shScrDMSO_Jensen_Enrichr-Unnamed_533
Caption: DMSO and shMfn1 TMZ cells, respectively, detected in three replicates per condition (Supplementary Dataset **S1**)  Supplementary Dataset S1
Genes (9): APLP2, DSTN, ENPP2, GGH, GLRX5, MSN, PPIC, SCLY, SOD1

Column: 41598_2024_51427_MOESM2_ESM.xlsx-4_shScrDMSO_Jensen_Enrichr-Unnamed_534
Caption: DMSO and shMfn1 TMZ cells, respectively, detected in three replicates per condition (Supplementary Dataset **S1**)  Supplementary Dataset S1
Genes (8): ATP6AP2, COTL1, DSTN, GALNS, GGH, HSPA2, SHISA5, SSBP1

Column: 41598_2024_51427_MOESM2_ESM.xlsx-4_shScrDMSO_Jensen_Enrichr-Unnamed_535
Caption: DMSO and shMfn1 TMZ cells, respectively, detected in three replicates per condition (Supplementary Dataset **S1**)  Supplementary Dataset S1
Genes (8): ADAM10, ATP6V1A, GGH, HSPA2, RPS3A, SIRPA, TBCA, XPNPEP1

Column: 41598_2024_51427_MOESM2_ESM.xlsx-4_shScrDMSO_Jensen_Enrichr-Unnamed_536
Caption: DMSO and shMfn1 TMZ cells, respectively, detected in three replicates per condition (Supplementary Dataset **S1**)  Supplementary Dataset S1
Genes (8): EIF2S1, GLB1, HSPA2, KRT78, NRCAM, PMEL, SFPQ, TBCA

Column: 41598_2024_51427_MOESM2_ESM.xlsx-4_shScrDMSO_Jensen_Enrichr-Unnamed_537
Caption: DMSO and shMfn1 TMZ cells, respectively, detected in three replicates per condition (Supplementary Dataset **S1**)  Supplementary Dataset S1
Genes (8): CD9, DCT, EIF2S1, EPDR1, FAM3C, IGF2R, TBCA, VCP

Column: 41598_2024_51427_MOESM2_ESM.xlsx-4_shScrDMSO_Jensen_Enrichr-Unnamed_538
Caption: DMSO and shMfn1 TMZ cells, respectively, detected in three replicates per condition (Supplementary Dataset **S1**)  Supplementary Dataset S1
Genes (8): DDX5, EEF1D, EIF2S1, ENPP5, GALM, IGF2R, MAN2B2, PCOLCE

Column: 41598_2024_51427_MOESM2_ESM.xlsx-4_shScrDMSO_Jensen_Enrichr-Unnamed_539
Caption: DMSO and shMfn1 TMZ cells, respectively, detected in three replicates per condition (Supplementary Dataset **S1**)  Supplementary Dataset S1
Genes (8): ATP1B3, ATP6V1B2, GNB2, IGF2R, MAN2B2, PDIA3, PSMD12, VIM

Column: 41598_2024_51427_MOESM2_ESM.xlsx-4_shScrDMSO_Jensen_Enrichr-Unnamed_540
Caption: DMSO and shMfn1 TMZ cells, respectively, detected in three replicates per condition (Supplementary Dataset **S1**)  Supplementary Dataset S1
Genes (8): COL5A3, COPA, GNB2, KRT77, MAN2B2, MYH9, POSTN, SCLY

Column: 41598_2024_51427_MOESM2_ESM.xlsx-4_shScrDMSO_Jensen_Enrichr-Unnamed_541
Caption: DMSO and shMfn1 TMZ cells, respectively, detected in three replicates per condition (Supplementary Dataset **S1**)  Supplementary Dataset S1
Genes (8): APLP2, COL5A3, GNB1, GNB2, KRT76, PFDN2, SSBP1, TSG101

Column: 41598_2024_51427_MOESM2_ESM.xlsx-4_shScrDMSO_Jensen_Enrichr-Unnamed_542
Caption: DMSO and shMfn1 TMZ cells, respectively, detected in three replicates per condition (Supplementary Dataset **S1**)  Supplementary Dataset S1
Genes (7): COL5A3, GNB1, PDIA6, PSMD11, SHISA5, THOP1, UBE2N

Column: 41598_2024_51427_MOESM2_ESM.xlsx-4_shScrDMSO_Jensen_Enrichr-Unnamed_543
Caption: DMSO and shMfn1 TMZ cells, respectively, detected in three replicates per condition (Supplementary Dataset **S1**)  Supplementary Dataset S1
Genes (7): ADAM10, EEF1A1, GNAS, GNB1, OTUB1, PSMD13, UBE2N

Column: 41598_2024_51427_MOESM2_ESM.xlsx-4_shScrDMSO_Jensen_Enrichr-Unnamed_544
Caption: DMSO and shMfn1 TMZ cells, respectively, detected in three replicates per condition (Supplementary Dataset **S1**)  Supplementary Dataset S1
Genes (7): CHMP2A, FBLN1, GNAS, KRT78, PROCR, UBE2N, USP14

Column: 41598_2024_51427_MOESM2_ESM.xlsx-4_shScrDMSO_Jensen_Enrichr-Unnamed_545
Caption: DMSO and shMfn1 TMZ cells, respectively, detected in three replicates per condition (Supplementary Dataset **S1**)  Supplementary Dataset S1
Genes (7): CHMP2A, EPDR1, GNAS, MYADM, NDRG1, PDXK, UBA1

Column: 41598_2024_51427_MOESM2_ESM.xlsx-4_shScrDMSO_Jensen_Enrichr-Unnamed_546
Caption: DMSO and shMfn1 TMZ cells, respectively, detected in three replicates per condition (Supplementary Dataset **S1**)  Supplementary Dataset S1
Genes (7): CHMP2A, CMPK1, DCTN2, MAN2B1, PCOLCE, PLD3, UBA1

Column: 41598_2024_51427_MOESM2_ESM.xlsx-4_shScrDMSO_Jensen_Enrichr-Unnamed_547
Caption: DMSO and shMfn1 TMZ cells, respectively, detected in three replicates per condition (Supplementary Dataset **S1**)  Supplementary Dataset S1
Genes (7): ATP1B3, BLMH, CHMP4B, FBLN5, LAMA4, MAN2B1, UBA1

Column: 41598_2024_51427_MOESM2_ESM.xlsx-4_shScrDMSO_Jensen_Enrichr-Unnamed_548
Caption: DMSO and shMfn1 TMZ cells, respectively, detected in three replicates per condition (Supplementary Dataset **S1**)  Supplementary Dataset S1
Genes (7): BLMH, CRMP1, DPP3, KRT77, MAN2B1, MASP1, UBE2K

Column: 41598_2024_51427_MOESM2_ESM.xlsx-4_shScrDMSO_Jensen_Enrichr-Unnamed_549
Caption: DMSO and shMfn1 TMZ cells, respectively, detected in three replicates per condition (Supplementary Dataset **S1**)  Supplementary Dataset S1
Genes (7): BLMH, GALK1, KRT76, PPIB, SDCBP, SLC3A2, UBE2K

Column: 41598_2024_51427_MOESM2_ESM.xlsx-4_shScrDMSO_Jensen_Enrichr-Unnamed_550
Caption: DMSO and shMfn1 TMZ cells, respectively, detected in three replicates per condition (Supplementary Dataset **S1**)  Supplementary Dataset S1
Genes (7): DPP7, GALK1, HSPD1, PDIA6, PPIA, UBE2K, YWHAE

Column: 41598_2024_51427_MOESM2_ESM.xlsx-4_shScrDMSO_Jensen_Enrichr-Unnamed_551
Caption: DMSO and shMfn1 TMZ cells, respectively, detected in three replicates per condition (Supplementary Dataset **S1**)  Supplementary Dataset S1
Genes (7): CAND1, EEF1A1, GALK1, LGALS3BP, MAN2A1, VCL, YWHAE

Column: 41598_2024_51427_MOESM2_ESM.xlsx-4_shScrDMSO_Jensen_Enrichr-Unnamed_552
Caption: DMSO and shMfn1 TMZ cells, respectively, detected in three replicates per condition (Supplementary Dataset **S1**)  Supplementary Dataset S1
Genes (7): B4GALT3, LGALS3BP, MAT2A, PACSIN2, PPIC, PROCR, YWHAE

Column: 41598_2024_51427_MOESM2_ESM.xlsx-4_shScrDMSO_Jensen_Enrichr-Unnamed_553
Caption: DMSO and shMfn1 TMZ cells, respectively, detected in three replicates per condition (Supplementary Dataset **S1**)  Supplementary Dataset S1
Genes (6): ATP6V1H, B4GALT3, DDX3X, LGALS3BP, MYADM, OXCT1

Column: 41598_2024_51427_MOESM2_ESM.xlsx-4_shScrDMSO_Jensen_Enrichr-Unnamed_554
Caption: DMSO and shMfn1 TMZ cells, respectively, detected in three replicates per condition (Supplementary Dataset **S1**)  Supplementary Dataset S1
Genes (7): ATP6V1A, B4GALT3, CMPK1, DDX3X, HSPA9, MAN1C1, YWHAB

Column: 41598_2024_51427_MOESM2_ESM.xlsx-4_shScrDMSO_Jensen_Enrichr-Unnamed_555
Caption: DMSO and shMfn1 TMZ cells, respectively, detected in three replicates per condition (Supplementary Dataset **S1**)  Supplementary Dataset S1
Genes (7): CHMP4B, DBI, DDX3X, HSPA8, NCAM1, VCP, YWHAB

Column: 41598_2024_51427_MOESM2_ESM.xlsx-4_shScrDMSO_Jensen_Enrichr-Unnamed_556
Caption: DMSO and shMfn1 TMZ cells, respectively, detected in three replicates per condition (Supplementary Dataset **S1**)  Supplementary Dataset S1
Genes (7): BPNT1, DBI, DDX5, HSPA4, LAMC1, MASP1, YWHAB

Column: 41598_2024_51427_MOESM2_ESM.xlsx-4_shScrDMSO_Jensen_Enrichr-Unnamed_557
Caption: DMSO and shMfn1 TMZ cells, respectively, detected in three replicates per condition (Supplementary Dataset **S1**)  Supplementary Dataset S1
Genes (7): BUB3, DBI, IDH1, LAMC1, PPIB, PSMD12, YBX1

Column: 41598_2024_51427_MOESM2_ESM.xlsx-4_shScrDMSO_Jensen_Enrichr-Unnamed_558
Caption: DMSO and shMfn1 TMZ cells, respectively, detected in three replicates per condition (Supplementary Dataset **S1**)  Supplementary Dataset S1
Genes (7): COPA, IDH2, LAMC1, PPIA, RRM2, SGSH, YBX1

Column: 41598_2024_51427_MOESM2_ESM.xlsx-4_shScrDMSO_Jensen_Enrichr-Unnamed_559
Caption: DMSO and shMfn1 TMZ cells, respectively, detected in three replicates per condition (Supplementary Dataset **S1**)  Supplementary Dataset S1
Genes (7): LAMB2, MSN, RPS4X, SGSH, TSG101, VCL, YBX1

Column: 41598_2024_51427_MOESM2_ESM.xlsx-4_shScrDMSO_Jensen_Enrichr-Unnamed_560
Caption: DMSO and shMfn1 TMZ cells, respectively, detected in three replicates per condition (Supplementary Dataset **S1**)  Supplementary Dataset S1
Genes (7): DSTN, LAMB1, LASP1, PPIC, PSMD11, RPS4X, SGSH

Column: 41598_2024_51427_MOESM2_ESM.xlsx-4_shScrDMSO_Jensen_Enrichr-Unnamed_561
Caption: DMSO and shMfn1 TMZ cells, respectively, detected in three replicates per condition (Supplementary Dataset **S1**)  Supplementary Dataset S1
Genes (6): GGH, LASP1, NAP1L1, PSMD13, RPS4X, YWHAQ

Column: 41598_2024_51427_MOESM2_ESM.xlsx-4_shScrDMSO_Jensen_Enrichr-Unnamed_562
Caption: DMSO and shMfn1 TMZ cells, respectively, detected in three replicates per condition (Supplementary Dataset **S1**)  Supplementary Dataset S1
Genes (7): ATP6V1A, CA6, FBLN1, HSPA2, LASP1, SOD1, YWHAQ

Column: 41598_2024_51427_MOESM2_ESM.xlsx-4_shScrDMSO_Jensen_Enrichr-Unnamed_563
Caption: DMSO and shMfn1 TMZ cells, respectively, detected in three replicates per condition (Supplementary Dataset **S1**)  Supplementary Dataset S1
Genes (7): CA6, EFNA5, GALNS, GUSB, PMEL, TBCA, YWHAQ

Column: 41598_2024_51427_MOESM2_ESM.xlsx-4_shScrDMSO_Jensen_Enrichr-Unnamed_564
Caption: DMSO and shMfn1 TMZ cells, respectively, detected in three replicates per condition (Supplementary Dataset **S1**)  Supplementary Dataset S1
Genes (7): CA6, EIF2S1, GUSB, NDRG1, VCP, XPNPEP1, YWHAG

Column: 41598_2024_51427_MOESM2_ESM.xlsx-4_shScrDMSO_Jensen_Enrichr-Unnamed_565
Caption: DMSO and shMfn1 TMZ cells, respectively, detected in three replicates per condition (Supplementary Dataset **S1**)  Supplementary Dataset S1
Genes (7): DDX5, GLB1, GUSB, IGF2R, PLD3, YWHAG, YWHAH

Column: 41598_2024_51427_MOESM2_ESM.xlsx-4_shScrDMSO_Jensen_Enrichr-Unnamed_566
Caption: DMSO and shMfn1 TMZ cells, respectively, detected in three replicates per condition (Supplementary Dataset **S1**)  Supplementary Dataset S1
Genes (7): ATP6AP1, BMP1, CD9, FBLN5, PSMD12, YWHAG, YWHAH

Column: 41598_2024_51427_MOESM2_ESM.xlsx-4_shScrDMSO_Jensen_Enrichr-Unnamed_567
Caption: DMSO and shMfn1 TMZ cells, respectively, detected in three replicates per condition (Supplementary Dataset **S1**)  Supplementary Dataset S1
Genes (7): ATP6AP1, COPA, DPP3, GALM, GLRX3, MAN2B2, YWHAH

Column: 41598_2024_51427_MOESM2_ESM.xlsx-4_shScrDMSO_Jensen_Enrichr-Unnamed_568
Caption: DMSO and shMfn1 TMZ cells, respectively, detected in three replicates per condition (Supplementary Dataset **S1**)  Supplementary Dataset S1
Genes (7): ATP6AP1, ATP6AP2, GLRX3, GNB2, SDCBP, TSG101, VIM

Column: 41598_2024_51427_MOESM2_ESM.xlsx-4_shScrDMSO_Jensen_Enrichr-Unnamed_569
Caption: DMSO and shMfn1 TMZ cells, respectively, detected in three replicates per condition (Supplementary Dataset **S1**)  Supplementary Dataset S1
Genes (7): ATP6AP2, COL5A3, DPP7, GLRX3, PLAUR, PSMD11, SCLY

Column: 41598_2024_51427_MOESM2_ESM.xlsx-4_shScrDMSO_Jensen_Enrichr-Unnamed_570
Caption: DMSO and shMfn1 TMZ cells, respectively, detected in three replicates per condition (Supplementary Dataset **S1**)  Supplementary Dataset S1
Genes (7): ATP6AP2, GNB1, MAN2A1, PLAUR, PSMD13, RPS3A, SSBP1

Column: 41598_2024_51427_MOESM2_ESM.xlsx-4_shScrDMSO_Jensen_Enrichr-Unnamed_571
Caption: DMSO and shMfn1 TMZ cells, respectively, detected in three replicates per condition (Supplementary Dataset **S1**)  Supplementary Dataset S1
Genes (6): FBLN1, PACSIN2, PLAUR, RPS3A, UBE2N, YWHAZ

Column: 41598_2024_51427_MOESM2_ESM.xlsx-4_shScrDMSO_Jensen_Enrichr-Unnamed_572
Caption: DMSO and shMfn1 TMZ cells, respectively, detected in three replicates per condition (Supplementary Dataset **S1**)  Supplementary Dataset S1
Genes (6): ATP6V1H, EEF1G, EFNA5, GNAS, RPS3A, YWHAZ

Column: 41598_2024_51427_MOESM2_ESM.xlsx-4_shScrDMSO_Jensen_Enrichr-Unnamed_573
Caption: DMSO and shMfn1 TMZ cells, respectively, detected in three replicates per condition (Supplementary Dataset **S1**)  Supplementary Dataset S1
Genes (6): ATP6V1B2, CHMP2A, EEF1G, NDRG1, YARS1, YWHAZ

Column: 41598_2024_51427_MOESM2_ESM.xlsx-4_shScrDMSO_Jensen_Enrichr-Unnamed_574
Caption: DMSO and shMfn1 TMZ cells, respectively, detected in three replicates per condition (Supplementary Dataset **S1**)  Supplementary Dataset S1
Genes (6): ATP6V1B2, EEF1G, HSPA9, MYH9, PLD3, UBA1

Column: 41598_2024_51427_MOESM2_ESM.xlsx-4_shScrDMSO_Jensen_Enrichr-Unnamed_575
Caption: DMSO and shMfn1 TMZ cells, respectively, detected in three replicates per condition (Supplementary Dataset **S1**)  Supplementary Dataset S1
Genes (6): ATP6V1B2, CHMP3, FBLN5, HSPA8, MAN2B1, MYH9

Column: 41598_2024_51427_MOESM2_ESM.xlsx-4_shScrDMSO_Jensen_Enrichr-Unnamed_576
Caption: DMSO and shMfn1 TMZ cells, respectively, detected in three replicates per condition (Supplementary Dataset **S1**)  Supplementary Dataset S1
Genes (6): BLMH, CDH13, CHMP3, DPP3, HSPA4, MYH9

Column: 41598_2024_51427_MOESM2_ESM.xlsx-4_shScrDMSO_Jensen_Enrichr-Unnamed_577
Caption: DMSO and shMfn1 TMZ cells, respectively, detected in three replicates per condition (Supplementary Dataset **S1**)  Supplementary Dataset S1
Genes (6): CDH13, CHMP3, IDH1, PFDN2, SDCBP, UBE2K

Column: 41598_2024_51427_MOESM2_ESM.xlsx-4_shScrDMSO_Jensen_Enrichr-Unnamed_578
Caption: DMSO and shMfn1 TMZ cells, respectively, detected in three replicates per condition (Supplementary Dataset **S1**)  Supplementary Dataset S1
Genes (6): CDH13, COPE, DNASE2, DPP7, IDH2, PFDN2

Column: 41598_2024_51427_MOESM2_ESM.xlsx-4_shScrDMSO_Jensen_Enrichr-Unnamed_579
Caption: DMSO and shMfn1 TMZ cells, respectively, detected in three replicates per condition (Supplementary Dataset **S1**)  Supplementary Dataset S1
Genes (6): BLVRA, DNASE2, GALK1, MAN2A1, MSN, PFDN2

Column: 41598_2024_51427_MOESM2_ESM.xlsx-4_shScrDMSO_Jensen_Enrichr-Unnamed_580
Caption: DMSO and shMfn1 TMZ cells, respectively, detected in three replicates per condition (Supplementary Dataset **S1**)  Supplementary Dataset S1
Genes (6): BLVRA, DNASE2, DSTN, OTUB1, PACSIN2, YWHAE

Column: 41598_2024_51427_MOESM2_ESM.xlsx-4_shScrDMSO_Jensen_Enrichr-Unnamed_581
Caption: DMSO and shMfn1 TMZ cells, respectively, detected in three replicates per condition (Supplementary Dataset **S1**)  Supplementary Dataset S1
Genes (6): ATP6V1H, BLVRA, GGH, LGALS3BP, OTUB1, USP14

Column: 41598_2024_51427_MOESM2_ESM.xlsx-4_shScrDMSO_Jensen_Enrichr-Unnamed_582
Caption: DMSO and shMfn1 TMZ cells, respectively, detected in three replicates per condition (Supplementary Dataset **S1**)  Supplementary Dataset S1
Genes (6): B4GALT3, HSPA2, OTUB1, PDXK, USP14, YARS1

Column: 41598_2024_51427_MOESM2_ESM.xlsx-4_shScrDMSO_Jensen_Enrichr-Unnamed_583
Caption: DMSO and shMfn1 TMZ cells, respectively, detected in three replicates per condition (Supplementary Dataset **S1**)  Supplementary Dataset S1
Genes (6): DCTN2, DDX3X, HSPA9, PDXK, TBCA, USP14

Column: 41598_2024_51427_MOESM2_ESM.xlsx-4_shScrDMSO_Jensen_Enrichr-Unnamed_584
Caption: DMSO and shMfn1 TMZ cells, respectively, detected in three replicates per condition (Supplementary Dataset **S1**)  Supplementary Dataset S1
Genes (6): DCTN2, EIF2S1, HSPA8, LAMA4, PDXK, YWHAB

Column: 41598_2024_51427_MOESM2_ESM.xlsx-4_shScrDMSO_Jensen_Enrichr-Unnamed_585
Caption: DMSO and shMfn1 TMZ cells, respectively, detected in three replicates per condition (Supplementary Dataset **S1**)  Supplementary Dataset S1
Genes (6): DBI, DCTN2, HSPA4, IGF2R, LAMA4, SLC3A2

Column: 41598_2024_51427_MOESM2_ESM.xlsx-4_shScrDMSO_Jensen_Enrichr-Unnamed_586
Caption: DMSO and shMfn1 TMZ cells, respectively, detected in three replicates per condition (Supplementary Dataset **S1**)  Supplementary Dataset S1
Genes (6): ATP1A1, BMP1, IDH1, LAMA4, LAMC1, SLC3A2

Column: 41598_2024_51427_MOESM2_ESM.xlsx-4_shScrDMSO_Jensen_Enrichr-Unnamed_587
Caption: DMSO and shMfn1 TMZ cells, respectively, detected in three replicates per condition (Supplementary Dataset **S1**)  Supplementary Dataset S1
Genes (6): ATP1A2, IDH2, MAN2B2, SLC3A2, THBS1, YBX1

Column: 41598_2024_51427_MOESM2_ESM.xlsx-4_shScrDMSO_Jensen_Enrichr-Unnamed_588
Caption: DMSO and shMfn1 TMZ cells, respectively, detected in three replicates per condition (Supplementary Dataset **S1**)  Supplementary Dataset S1
Genes (6): ATP1A1, ATP1A2, CLN5, GNB2, MSN, SGSH

Column: 41598_2024_51427_MOESM2_ESM.xlsx-4_shScrDMSO_Jensen_Enrichr-Unnamed_589
Caption: DMSO and shMfn1 TMZ cells, respectively, detected in three replicates per condition (Supplementary Dataset **S1**)  Supplementary Dataset S1
Genes (6): ATP1A1, COL5A3, DSTN, HSPD1, RPS4X, THBS1

Column: 41598_2024_51427_MOESM2_ESM.xlsx-4_shScrDMSO_Jensen_Enrichr-Unnamed_590
Caption: DMSO and shMfn1 TMZ cells, respectively, detected in three replicates per condition (Supplementary Dataset **S1**)  Supplementary Dataset S1
Genes (6): CAND1, CLN5, GGH, GNB1, LASP1, THBS1

Column: 41598_2024_51427_MOESM2_ESM.xlsx-4_shScrDMSO_Jensen_Enrichr-Unnamed_591
Caption: DMSO and shMfn1 TMZ cells, respectively, detected in three replicates per condition (Supplementary Dataset **S1**)  Supplementary Dataset S1
Genes (6): CLN5, HSPA2, HSPD1, UBE2N, UGP2, YWHAQ

Column: 41598_2024_51427_MOESM2_ESM.xlsx-4_shScrDMSO_Jensen_Enrichr-Unnamed_592
Caption: DMSO and shMfn1 TMZ cells, respectively, detected in three replicates per condition (Supplementary Dataset **S1**)  Supplementary Dataset S1
Genes (6): CA6, CAND1, GNAS, HSPD1, MAN1C1, TBCA

Column: 41598_2024_51427_MOESM2_ESM.xlsx-4_shScrDMSO_Jensen_Enrichr-Unnamed_593
Caption: DMSO and shMfn1 TMZ cells, respectively, detected in three replicates per condition (Supplementary Dataset **S1**)  Supplementary Dataset S1
Genes (6): CAND1, CHMP2A, EIF2S1, GUSB, NCAM1, UGP2

Column: 41598_2024_51427_MOESM2_ESM.xlsx-4_shScrDMSO_Jensen_Enrichr-Unnamed_594
Caption: DMSO and shMfn1 TMZ cells, respectively, detected in three replicates per condition (Supplementary Dataset **S1**)  Supplementary Dataset S1
Genes (6): BPNT1, IGF2R, MAN1C1, UBA1, UGP2, YWHAG

Column: 41598_2024_51427_MOESM2_ESM.xlsx-4_shScrDMSO_Jensen_Enrichr-Unnamed_595
Caption: DMSO and shMfn1 TMZ cells, respectively, detected in three replicates per condition (Supplementary Dataset **S1**)  Supplementary Dataset S1
Genes (6): BMP1, LAMB2, MAN1C1, MAN2B1, NCAM1, YWHAH

Column: 41598_2024_51427_MOESM2_ESM.xlsx-4_shScrDMSO_Jensen_Enrichr-Unnamed_596
Caption: DMSO and shMfn1 TMZ cells, respectively, detected in three replicates per condition (Supplementary Dataset **S1**)  Supplementary Dataset S1
Genes (6): ATP6AP1, BLMH, BPNT1, LAMB1, MAN2B2, NCAM1

Column: 41598_2024_51427_MOESM2_ESM.xlsx-4_shScrDMSO_Jensen_Enrichr-Unnamed_597
Caption: DMSO and shMfn1 TMZ cells, respectively, detected in three replicates per condition (Supplementary Dataset **S1**)  Supplementary Dataset S1
Genes (6): BPNT1, GLRX3, GNB2, HSPE1, LAMB2, UBE2K

Column: 41598_2024_51427_MOESM2_ESM.xlsx-4_shScrDMSO_Jensen_Enrichr-Unnamed_598
Caption: DMSO and shMfn1 TMZ cells, respectively, detected in three replicates per condition (Supplementary Dataset **S1**)  Supplementary Dataset S1
Genes (6): ATP6AP2, COL5A3, GALK1, LAMB1, LAMB2, SOD1

Column: 41598_2024_51427_MOESM2_ESM.xlsx-4_shScrDMSO_Jensen_Enrichr-Unnamed_599
Caption: DMSO and shMfn1 TMZ cells, respectively, detected in three replicates per condition (Supplementary Dataset **S1**)  Supplementary Dataset S1
Genes (6): GALC, GNB1, HSPE1, LAMB1, PLAUR, YWHAE

Column: 41598_2024_51427_MOESM2_ESM.xlsx-4_shScrDMSO_Jensen_Enrichr-Unnamed_600
Caption: DMSO and shMfn1 TMZ cells, respectively, detected in three replicates per condition (Supplementary Dataset **S1**)  Supplementary Dataset S1
Genes (6): GALNS, HSPE1, LGALS3BP, RPS3A, SOD1, UBE2N

Column: 41598_2024_51427_MOESM2_ESM.xlsx-4_shScrDMSO_Jensen_Enrichr-Unnamed_601
Caption: DMSO and shMfn1 TMZ cells, respectively, detected in three replicates per condition (Supplementary Dataset **S1**)  Supplementary Dataset S1
Genes (6): B4GALT3, GALC, GNAS, SOD1, XPNPEP1, YWHAZ

Column: 41598_2024_51427_MOESM2_ESM.xlsx-4_shScrDMSO_Jensen_Enrichr-Unnamed_602
Caption: DMSO and shMfn1 TMZ cells, respectively, detected in three replicates per condition (Supplementary Dataset **S1**)  Supplementary Dataset S1
Genes (6): CHMP2A, DDX3X, EEF1G, GALC, GALNS, GLB1

Column: 41598_2024_51427_MOESM2_ESM.xlsx-4_shScrDMSO_Jensen_Enrichr-Unnamed_603
Caption: DMSO and shMfn1 TMZ cells, respectively, detected in three replicates per condition (Supplementary Dataset **S1**)  Supplementary Dataset S1
Genes (6): CD9, DCT, GALNS, UBA1, XPNPEP1, YWHAB

Column: 41598_2024_51427_MOESM2_ESM.xlsx-4_shScrDMSO_Jensen_Enrichr-Unnamed_604
Caption: DMSO and shMfn1 TMZ cells, respectively, detected in three replicates per condition (Supplementary Dataset **S1**)  Supplementary Dataset S1
Genes (6): ATP6V1B2, GALM, GLB1, HMGB2, MAN2B1, XPNPEP1

Column: 41598_2024_51427_MOESM2_ESM.xlsx-4_shScrDMSO_Jensen_Enrichr-Unnamed_605
Caption: DMSO and shMfn1 TMZ cells, respectively, detected in three replicates per condition (Supplementary Dataset **S1**)  Supplementary Dataset S1
Genes (6): BLMH, CD9, DBI, GLB1, MYH9, VIM

Column: 41598_2024_51427_MOESM2_ESM.xlsx-4_shScrDMSO_Jensen_Enrichr-Unnamed_606
Caption: DMSO and shMfn1 TMZ cells, respectively, detected in three replicates per condition (Supplementary Dataset **S1**)  Supplementary Dataset S1
Genes (6): CD9, CHMP3, GALM, HMGB1, SSBP1, UBE2K

Column: 41598_2024_51427_MOESM2_ESM.xlsx-4_shScrDMSO_Jensen_Enrichr-Unnamed_607
Caption: DMSO and shMfn1 TMZ cells, respectively, detected in three replicates per condition (Supplementary Dataset **S1**)  Supplementary Dataset S1
Genes (6): CDH13, GALK1, GALM, GLA, LAMC1, VIM

Column: 41598_2024_51427_MOESM2_ESM.xlsx-4_shScrDMSO_Jensen_Enrichr-Unnamed_608
Caption: DMSO and shMfn1 TMZ cells, respectively, detected in three replicates per condition (Supplementary Dataset **S1**)  Supplementary Dataset S1
Genes (6): PFDN2, RAN, SGSH, SSBP1, VIM, YWHAE

Column: 41598_2024_51427_MOESM2_ESM.xlsx-4_shScrDMSO_Jensen_Enrichr-Unnamed_609
Caption: DMSO and shMfn1 TMZ cells, respectively, detected in three replicates per condition (Supplementary Dataset **S1**)  Supplementary Dataset S1
Genes (5): DNASE2, GLA, LGALS3BP, RPS4X, SSBP1

Column: 41598_2024_51427_MOESM2_ESM.xlsx-4_shScrDMSO_Jensen_Enrichr-Unnamed_610
Caption: DMSO and shMfn1 TMZ cells, respectively, detected in three replicates per condition (Supplementary Dataset **S1**)  Supplementary Dataset S1
Genes (5): B4GALT3, BLVRA, GLA, LASP1, RAN
